Source: Rummagene, which extracts columns of genes from supplementary tables. Genes are given as human symbols even where the study used another organism, and not in the table's order.

Genes (10): ATP5PF F10 F11 F12 F2 F3 F5 F7 F8 F9
Column: pharmaceutics-13-00581.nxml--Formula
Caption: Formulations were prepared and subjected to analysis, and the observed response values were recorded (**Table 2**)  Composition matrix of the NIC–NLC formulations with observed responsesF1F2F3F4F5F6F7F8F9F10F11F12F13F14F15F16F17

Paper: PMC8072759
